Paper: PMC4379480
Gene lists read by software from the paper's tables and supplementary files (Rummagene). Names were converted to human gene symbols, whatever the organism studied; row order is not kept.

Column: srep09520-s3.xls-Ubiquitination-Gene_names
Caption: Supplementary InformationSupplementary Table S2
Genes (325): ABCA3 ABCB6 ABCC3 ABCC4 ABCD2 ACLY ACSL3 ACSL4 ACTN1 ADAM9 ADCY6 ADCY7 ADCY9 ADGRG1 ADRM1 AGTR1 AHR AIMP1 ALCAM ANXA1 ANXA2 AP1G1 AP2M1 APH1B APLP2 ARL8A ARL8B ASXL2 ATP6V0A1 ATP9A ATR ATXN3 AUP1 BAG1 BAG2 BANF1 BASP1 BAZ1B BCAM BCAP31 BCOR BIRC6 BTAF1 C5orf15 CAP1 CAPZB CAV1 CAVIN1 CBX1 CBX5 CCAR1 CCAR2 CCT6A CD151 CD320 CD44 CDC42 CEBPB CETN1 CETN2 CHIC1 CHIC2 CLCN6 CLDN1 CLIC4 CLINT1 CLN3 CMIP CNOT2 COX7B CPT1A CRIM1 CTXN1 CUL5 CYB5B DAG1 DAPK1 DCUN1D1 DDB1 DDIT4 DHX9 DISP2 EEF1D EGFR EHMT1 EHMT2 EIF3A EIF3K EPHA2 EPHB4 EPN1 EPN3 EPS15 ERH ESYT1 FADS1 FADS2 FAF1 FAF2 FAM234A FANCI FAS FLII FLNB FLOT2 FXYD7 FZD8 GINM1 GNA11 GNA13 GNAI1 GNAI2 GNAI3 GNAQ GPAA1 GPRC5A H2AC25 H2AZ1 HAT1 HCFC1 HDAC1 HGS HIP1 HLTF HM13 HNRNPU HSDL1 HSPA8 HUWE1 IGF1R IL32 ILF3 INTS13 IPO5 ITM2B ITM2C JAK1 KAT2A KTN1 KYNU LAGE3 LBR LDHB LDLR LEO1 LITAF LMBRD1 LMNA LMNB1 LMNB2 LYN MAGOHB MATR3 MCL1 MCM6 MED4 MET MFSD1 MGRN1 MIB1 MMP15 MORC3 MPRIP MPZL1 MSMO1 MTX1 MVP MYH9 MYO1B MYO1C MYO6 MYOF NACA NEDD8 NGLY1 NIN NME1 NPDC1 NPTN NQO1 NRP1 NRSN2 NUMA1 OGDHL OSMR OSTM1 OTUB1 PCM1 PCNA PEG10 PGAM1 PHF2 PLD1 PLD2 PLEC PLPP3 PLS1 PML POLDIP3 POLI PRKDC PRPS2 PSMD1 PSMD2 PSMD3 PSMD4 PSMD5 PSMD7 PSME2 PTBP3 PTTG1 RAB10 RAB1A RAB5C RAC1 RAC3 RAD18 RAP1B RBCK1 REEP4 REEP5 RER1 RFTN1 RGS19 RHOA RHOT1 RMDN3 RNF13 RNF5 RPA2 RPN1 RRAS2 RTN3 RTN4 S100A6 SAP18 SARAF SAT1 SDC1 SEC62 SET SF3B2 SFPQ SGPL1 SGTA SKP1 SLC1A4 SLC31A2 SLC44A1 SLC46A1 SMC3 SMC6 SNRPD1 SNRPD2 SORBS3 SPAG1 SPART SPCS1 SPTBN1 SRSF1 STAG1 STAM STAM2 STIP1 STOM STRA6 STT3A STT3B STX4 SUMO1 SUMO3 SUN1 SURF4 SYK TCEAL9 TESC TFG TFRC TKT TMED7 TMEM9 TMUB1 TNPO1 TOMM40 TOMM7 TPD52 TPR TRA2B TRRAP TTYH3 TXNIP TXNL1 TYRP1 UBA1 UBA3 UBA6 UBB UBE2N UBL7 UBR4 UBR5 UBXN1 UCHL1 UCHL5 UPF1 USP9X UTP15 UTP18 VAC14 VAMP1 VAMP2 VAMP7 VAMP8 VAT1 VDAC1 VDAC2 VDAC3 VTI1B WDR12 WIZ XPC XPR1 ZFYVE28 ZMIZ1 ZPR1

Column: srep09520-s4.xls-acetylation-Gene_names
Caption: Supplementary InformationSupplementary Table S3
Genes (514): ABCD3 ABHD10 ACAA2 ACAD9 ACADVL ACLY ACO2 ACOT9 ACOX1 ACSS2 ACTN1 ACTN4 ACTR10 ACTR6 AFG3L2 AGK AGPAT5 AGPS AGR2 AK3 AKR1B1 AKR1B10 ALDH1A1 ALDH2 ALDH3A1 ALDH3A2 ALDH4A1 ALKBH5 ANXA1 ANXA3 ANXA4 ANXA5 AP2M1 APMAP APOB ARL6IP1 ARPC4 ASCC3 ASPH ASPM ATAD3A ATP2A2 ATP5F1A ATP5F1B ATP5F1C ATP5F1D ATP5IF1 ATP5ME ATP5MF ATP5PB ATP5PD ATP5PF ATP5PO BANF1 BATF BCAP31 BCAT2 BCL9L BCLAF1 BLVRB BPHL BRPF3 C1QBP CA12 CALM1 CALR CANX CAPZA2 CAV1 CBX3 CCT4 CCT6A CCT8 CD59 CEBPZ CFL1 CHCHD3 CIC CKAP4 CLTA CLTC CMSS1 CNN3 COPA CORO1C COX4I1 COX5A COX5B COX6C COX7A2L COX7C COXFA4 CRAT CREBBP CRYZ CS CSNK1A1 CSNK2B CSTB CYB5A CYB5B CYB5R3 CYC1 CYCS DARS2 DAZAP1 DBI DBT DDOST DDX17 DDX18 DDX39B DDX5 DHX15 DHX9 DIABLO DLAT DLD DOCK7 DSP DYNC1H1 DYNLL1 EBNA1BP2 ECH1 ECHS1 ECI1 ECI2 EEF1G EEF2 EFTUD2 EIF2S1 EIF2S2 EIF2S3 EIF4A3 ENO1 EP300 EPHX1 ERH ERLIN1 ERMP1 ERP44 ETFA EWSR1 FASN FAU FH FLNA FLNB FTSJ3 GAPDH GLS GLUD1 GNL3 GOT2 GRHPR GRPEL1 GSTK1 GTPBP4 H1-0 H1-4 H2AZ1 H2AZ2 H2BC11 H2BC13 H2BC14 H2BC15 H2BC18 H2BC3 H2BC5 H4C1 HADH HADHA HADHB HDHD3 HEATR1 HIBCH HMGA1 HMGB1 HMGCL HNRNPA0 HNRNPA1 HNRNPA2B1 HNRNPA3 HNRNPAB HNRNPC HNRNPD HNRNPDL HNRNPF HNRNPH1 HNRNPH3 HNRNPK HNRNPL HNRNPM HNRNPR HNRNPU HNRNPUL1 HNRNPUL2 HP1BP3 HSD17B12 HSD17B4 HSP90AA1 HSP90AB1 HSP90B1 HSPA1A HSPA5 HSPA8 HSPA9 HSPB1 HSPD1 HSPE1 HYOU1 HYPK IARS2 IDH2 IDH3A ILF3 ILK INA INTS11 INTS4 ISOC2 JADE2 JADE3 JPH1 JPT1 JUP KAT6A KIAA1217 KMT2C KRT18 LACTB LACTB2 LASP1 LBR LCLAT1 LDHA LGALS1 LMNA LMNB1 LMNB2 LRPPRC LRRC59 MACROH2A1 MACROH2A2 MATR3 MCU MDH2 ME2 MEAF6 MECP2 MECR MGST1 MMAB MRPL39 MRPL47 MRPS12 MRPS22 MRPS7 MRPS9 MRTO4 MSI2 MTCH2 MTHFD2 MTHFS MYC MYH10 MYH9 MYO1C MYO1E NAA30 NAA50 NACA NADK2 NAT10 NCBP1 NCOR2 NDUFA10 NDUFA12 NDUFA2 NDUFA5 NDUFA8 NDUFB6 NDUFB9 NDUFC2 NDUFS1 NDUFS6 NDUFV1 NIP7 NIPSNAP1 NIPSNAP2 NIPSNAP3A NLN NME2 NNMT NNT NOL11 NONO NOP56 NPM1 NUCB1 NUCLEOLIN NUDT21 NUP153 NUTF2 OCIAD1 OCIAD2 OPHN1 P4HB PAK1IP1 PARP1 PCNA PCYOX1 PDHA1 PDHX PDLIM2 PES1 PEX11B PEX2 PGAM5 PGD PGK1 PGRMC2 PHB1 PHB2 PHF5A PITRM1 PKM PLEC POLRMT POR PPA2 PPAN PPIA PPIB PRDX3 PRKDC PRP4K PRPF38A PRPF38B PRPF40B PRPF8 PRR12 PSMB3 PSMC1 PSMD1 PSMD7 PTBP1 PTBP3 PTGES3 PTMS PTRH2 PUF60 PUM3 PWP2 RAB10 RALY RAN RBM14 RBM17 RBMX RIDA RNPS1 RPL10A RPL11 RPL13A RPL14 RPL15 RPL17 RPL18 RPL18A RPL21 RPL23 RPL23A RPL24 RPL27 RPL27A RPL3 RPL30 RPL32 RPL35 RPL35A RPL37 RPL4 RPL5 RPL6 RPL7 RPL7A RPL9 RPS10 RPS11 RPS13 RPS15A RPS16 RPS19 RPS2 RPS23 RPS25 RPS27A RPS3A RPS4X RPS5 RPS7 RPSA RSF1 RSL1D1 RTN3 S100A10 S100A4 S100A6 SAMM50 SAT1 SCP2 SDHA SDHB SF3B1 SF3B2 SF3B5 SFPQ SFXN1 SFXN3 SGPL1 SHMT2 SLC25A1 SLC25A13 SLC25A24 SLC25A3 SLC25A4 SLC25A5 SLC25A6 SLC27A2 SLC3A2 SMARCA5 SMC3 SNRNP200 SNRNP40 SNRPA SNRPC SNRPD2 SNRPE SNRPF SNX1 SOD2 SON SPCS2 SPTAN1 SPTBN1 SQOR SRP9 SRSF1 SRSF7 SRSF9 SSRP1 STOML2 STT3B SUCLG2 SUPT16H SYNCRIP TAGLN2 TALDO1 TATDN1 TBL3 TCAF2 TECR TEX10 TFAM TGM2 THNSL1 THOC2 THOC7 TKT TMED10 TMEM256 TOP1 TOP2A TOP2B TPI1 TPR TRAP1 TST TUBB TUFM TXN TXN2 TXNRD1 TXNRD2 TYW1 U2AF1 U2AF2 UBA52 UQCRB UQCRC1 UQCRC2 UQCRH UTP15 UTP6 VAPA VDAC1 VDAC2 VDAC3 VIM WDR36 WDR75 XPNPEP1 XPO1 XRCC5 XRCC6 YARS2 YWHAG ZFPL1 ZMYM3 ZNF326 ZNF384 ZNF512B ZNF740
